Paper: PMC10671690
Gene lists read by software from the paper's tables and supplementary files (Rummagene). Names were converted to human gene symbols, whatever the organism studied; row order is not kept.

Column: ijms-24-16488.nxml--HDAC_Members
Caption: NR4A1, CEBPB, GATA1, SREBF1, SREBF2, SP1, FOS, JUN, NR0B1, and YY1. As summarized in **Table 2**  Analyses of TCGA BC pan-cancer normalized RNA-Seq datasets for expression of a variety of transcription factorsCREB1CREMSF1NR4A1CEBPBGATA1SREBF1SREBF2SP1FOSJUNNR0B1YY1
Genes (18): HDAC4, HDAC6, SIRT4, SIRT2, HDAC9, HDAC5, HDAC3, HDAC8, HDAC1, SIRT5, SIRT3, SIRT6, SIRT7, HDAC7, SIRT1, HDAC11, HDAC2, HDAC10

Column: ijms-24-16488.nxml--Transcription_Factors
Genes (13): CREB1, NR4A1, JUN, SREBF2, CREM, SF1, SREBF1, NR0B1, CEBPB, SP1, YY1, GATA1, FOS
